Paper: PMC10296810
Source: Rummagene, which extracts columns of genes from supplementary tables. Genes are given as human symbols even where the study used another organism, and not in the table's order.

Column: foods-12-02302.pdf-1-Gene
Genes (12): CAT, ELOVL7, FABP4, FABP5, FADS1, FADS2, FAS, HMOX1, PPARG, SCD, SIRT1, SOD1
